Gene lists read by software from the paper's tables and supplementary files (Rummagene). Names were converted to human gene symbols, whatever the organism studied; row order is not kept.

Genes (708): PKNOX1 NASP MAP4K3 MED30 NR4A2 MTUS1 PARP1 MTRR METTL1 MTFR1 KIT MRPS16 MYO19 MEX3B LGMN ISG20L2 IL7R MZT1 RABIF PADI2 PKM LUC7L MYBBP1A KCNN4 SDCBP2 HSPA8 IFI27L2 MAFF MS4A1 LAPTM5 PAPSS2 LRRC8C SMG8 LSM2 NQO1 MXD4 MLH1 PLEKHF2 NSMCE3 SFXN2 NTAN1 MACF1 PHPT1 PML MCM5 RMDN3 KTI12 MBNL2 RBM15 RNF144A MED13L LGALS3BP MORF4L2 MAPK11 IARS2 MSC NCBP2 NAPRT MTA2 DMTN MFSD11 KNL1 KLF9 MLF1 MAFB LACC1 PIK3R4 TSNARE1 PALLD PUSL1 MDH1 KMO MTPN JKAMP MYD88 NUDT21 IDH3A KDELR2 OTUD1 MVP PMM2 MAP3K5 METRNL KCTD6 UBE2J2 POLR1E MTCH2 LEPR LRRK1 MTAP PHC1 MED14 POMC PDE9A MARCKSL1 MAP3K8 MGRN1 GLOD4 NAMPT SPARC KCNMB4 POLE4 KDM5C ECI2 KRIT1 MXD3 OXLD1 MORN2 PDIA3 KHDC4 TBC1D4 NDRG3 PGAP1 JUN KIF22 KLRD1 PCYT1A PHRF1 NFKBIE UTP23 LRRC8D MTSS1 PGAP2 MFN1 PRRG2 PIGP MAU2 NUFIP2 MKRN2 MN1 MED24 MED27 MIS18BP1 MTHFD2 TNFSF13B ZNF10 SCPEP1 PTPN13 MPPE1 MCAM STK16 PAG1 MLX NECAP1 MRPL27 LMNB1 SPDYE1 PFDN6 LAMTOR3 MBNL3 PLD4 RBM17 KIAA0586 TRMT2A MRPL39 NDUFA2 METTL14 PLSCR1 PDZD2 MAPK7 MYO1F MCTP2 KIAA2013 MSH3 ITGAV MED7 PSPN PFKM MAT2A NUCB2 MATK NFAT5 NAXE MYL6 PLCD1 MACO1 NAA50 MMGT1 NUP205 OAS2 NRF1 MADD NSFL1C NME4 NLRP12 NET1 MCM10 MRPS31 RAF1 MKS1 ZNF141 LETM2 RECQL NOL6 LMO4 NMRAL1 TTC22 NUP214 PAM NFKBIZ LMAN2 MFGE8 MCF2L MYO3B NUDCD3 MRPL38 MSH2 MALSU1 ITGAX KCTD7 MIA3 FBXL16 MOB1A MYO9B NXT2 FPGS PLXND1 NDUFAF6 NDUFS4 PDHA1 RNF167 LDHA NELL2 PLCB3 PANK3 KLHL15 NCOR1 MAGED1 PINX1 MMAB PCOLCE MYLIP MCM7 EFCAB10 NTPCR KYAT3 TAF4 MAD2L1 TTC14 MRPS25 WDFY1 PECAM1 NPM1 IL10 PDHX MAL NCAPG NDUFB8 MTMR10 ID2 MCM2 NBR1 MYO5C MATR3 MED12 NRP2 LGALS1 SELENOP LITAF IL18R1 NELFA MRPL22 MIEN1 PCBP4 MYO1G IPCEF1 NEK4 SH3BP5 NANS OVGP1 MAMLD1 NCBP1 MTCH1 PEA15 MGAT4A PDE3B IMMT INPP5K LAGE3 LYST MNAT1 PHACTR4 LRRK2 RARG MRPL36 TCEAL8 MAP3K3 LPIN1 MICA MBD3 PARP15 NLN MDFIC MYDGF IL18RAP NDC80 PFKFB3 NBPF10 MRPS33 PCSK5 RAB20 MCM4 PIGH LPIN2 QKI RNASEL ZFP69B IRF2 PPARA LMNA PLK3 MCUR1 MYL12B KLHL7 NFKB2 KLHL28 PDE4B SRGN NAA30 MOV10 LRRN3 MKRN1 MFAP1 ORC4 MPRIP PACSIN1 MDM2 MAP10 SETDB2 TMPRSS3 SLC60A2 MEMO1 LRP2BP JPT1 MAP4K2 RPP30 MAP3K2 MRPL30 PEX7 NPRL2 MBTD1 MAP2K3 MTHFR NDUFA6 LPCAT1 JAML KLHDC3 PCCB JPT2 MCM9 NDUFAF4 MT1E PGM1 NIPAL3 PIGZ RPL6 FAM111B NXF1 MT1X MRRF PEMT HDAC1 SS18 MLKL OSBPL7 LYPLA1 MIF MINDY2 MED10 KYAT1 PSME1 NDRG2 ITM2C MBTPS2 NRCAM GPC2 INSIG2 NCOA4 PCIF1 MAPK3 JRKL NAP1L1 NHSL2 KIF2A KTN1 MRS2 PHKG1 KIF21A MLH3 PLCL2 MPHOSPH8 NAB2 LARP1 MAP4K5 KDSR OAF PRKACB MOAP1 PLEK LETM1 LGALS3 LIMD2 NACC2 RBPJ MINPP1 REEP6 MCCC1 LRR1 LRP8 RPA4 NRIP3 LPAR2 MAN1A1 LTA4H METTL15 SNRPN LGALS8 KIF23 TTC32 MRPL11 NDFIP2 PLIN2 NUDCD1 PAPOLG NKIRAS2 NLRX1 MTRF1L MFSD2A RAB26 NAPSA ITGAE PDXK TRIR RFC3 METAP2 MRPL16 ERP29 PEF1 MPST WNT1 NFKB1 TLR7 LACTB2 MED18 NR1D2 PLAGL1 MRPS28 PEPD DLG5 NTRK2 MAX TOR1AIP1 LTV1 MTX2 LAMP2 MYH11 OSTC NCOA5 PRNP NTHL1 MMAA MAGI3 MED8 KCMF1 MYO6 NARF P2RX4 SNAPC2 MR1 NCAPD2 MARK2 NDRG1 GRK2 SLFN13 LNX2 RAB5C ZFYVE28 KCTD13 MAP3K20 OSBPL8 ZNF766 MAP2K7 IFITM3 MSRB2 SLC75A1 RSAD2 MCOLN2 PDE4D NLRP1 ZBTB20 PNRC1 LPP MIB2 PDZD8 MCM8 SGSM3 MLYCD OLR1 MICB NOP2 MPG PARP6 MPND MSMO1 ODC1 MGAT2 PPCDC MOSPD2 MIF4GD IRF2BP1 NSUN4 NCR1 LRP10 NIPA1 NVL NAA38 OLA1 NSD3 PLCG2 MBOAT1 JARID2 HLA-A MED20 MZB1 MRPL24 LNPEP P2RX5 NRGN LYRM1 NDFIP1 KIFAP3 NOP16 PHLDA1 RCBTB1 PGF SLC46A3 ST3GAL6 KLHL24 MTMR3 LONP1 LLGL1 MT1F TSPAN4 MRTO4 MADCAM1 UTP4 ITK MRPL46 PHYH MPP1 MRPL23 MAP2K4 LZTFL1 MAP7 LYN RBBP5 PKMYT1 LHPP PACRGL MYOM2 METTL2B IGFLR1 TMEM259 LCK MKNK1 ITGB1BP1 KAT2B P2RY14 MAFG LCP2 LYAR MRPS10 KHK PDS5B NME1 RMND5A PAF1 RPL11 OSTM1 SLC25A25 TRIB2 PAFAH1B1 LRRC47 STK4 MEF2A HSD11B1 IFT57 MYORG MPV17L2 WDR82 SLC4A8 PCM1 LIPT1 MRPS12 PDCD6IP TIMM22 PLPP1 MIS12 MAP2K6 SOCS1 MTHFD2L SETD6 KIAA0040 MOCS2 KIF3A MAF PADI4 HSDL2 MTFR2 PUS7 MRPS34 TOMM22 NELFCD P4HA1 RAD51AP1 LY86 LMNB2 NFKBIA RASGRP1 NAA16 METTL9 MAN2B2 ITGAL MAPK14 IL10RA MAGOH PPP3CC MDN1 PHYHD1 MYB POLR1B RDH5 KMT2E MAP4K4 ITPK1 RNF187 NDUFA7 MAP7D3 PRKAB2 MGST2 MBD2 NUMA1 KRAS MELK MAGOHB MTERF2 MYO1E LY75 MBP LYRM4 KIF2C MTMR1 IVD MTMR14 MTFP1 MELTF KIF20A NUDT4 PNPO ITPR2 RAB33A MYADM MRPL52 HSD17B10 PHF10 NSA2 PHLDB2 OGG1 RNF166 NDUFV3 NEK6 PCSK7 RFC2 PLEKHO1 MPC2 LSM14A MRPL40 MAST3 PSMA5 LRIG2 LSM6 SH2D3C NUP50 NEK9 KDM3A MIIP LTA MYNN MEF2C MROH1 MAP1B PPA1 MYH9 LAG3 STARD3 LAT MME MGLL LIX1L NF2 OAT NOP10 JAK2 KIF3B POMZP3 LIG1 MCEMP1 LUC7L3
Column: BLOODA_ADV-2025-015894-mmc3.xlsx-Gene_Sets-Unnamed_87

Genes (716): RGS9 MPPE1 MIS18A NCOA1 LTA4H PHTF2 KIF4A NMD3 MAN2A1 RPL12 NUP210 FBXW9 NBEAL1 MAD2L1BP POGK MFGE8 LSP1 NOL7 MYOF IRGQ RPP25 MFAP1 LONP1 NFATC3 METTL15 RABAC1 MTURN TINF2 RNF123 MTHFS TOR1AIP1 NDUFS8 ORMDL2 PDRG1 NOP2 PMFBP1 NCF2 OGFRL1 OSBPL10 KMT5B UBE2V2 RPL18A MACF1 MAP2K5 PAAF1 RASD2 MRPS33 HMGB2 NECAP1 NIPAL1 LCK NPC1 NDRG1 PI4K2A NME3 MRPL15 MTMR10 PADI2 REST ME1 NRDE2 MPP7 LUC7L3 N4BP1 STK40 TTC9C JPT1 MCTP1 PIAS4 MICAL1 MNAT1 MOB4 MVB12B MOB3C KLRB1 LRRC37A2 MAFF KIZ PDZD8 MCTS1 TTC12 PARP15 KLF13 NAA50 MMD MOV10 INTS7 SCD TTYH2 MESD NXT1 SNTA1 RFX5 MXD4 MGP TMEM88 LY86 KLRK1 MBD2 MYO1G SF1 ID2 MDH2 KLF2 RCBTB2 MGA PARP8 MRPS2 POU2F1 LPCAT3 MORC2 LPAR6 NOC3L MRPL48 MSRA NAA38 LRRC42 PWWP2B MYO1F UBXN1 NOTCH2 OSTF1 JARID2 MAP1LC3A LANCL2 KNSTRN RHOF MRPS10 NFKBID MOGS MED10 SERINC5 LSM11 MCM5 KIF22 MFNG VASN MAPKBP1 PML MRPS31 MRPL55 PACS2 FBXL14 P2RX4 KNTC1 MXD3 ZFYVE26 IL2RA SIDT1 LAX1 KGD4 METTL1 SRI DNAJB14 ZNF365 RNF34 LY96 LLGL2 NSMCE1 NAA16 GRPEL2 PAWR PRDX6 ORAI1 PAF1 NUP188 NAA40 NOC4L PCLAF VEZT KEAP1 P3H4 PRRC1 SPTLC3 OXCT1 MDK MYO1C MPHOSPH6 NAE1 OAF IKBKE KYAT3 LYPD3 MYADM MRPL32 PIK3AP1 LSM12 RAE1 MICALL1 NETO2 LIPA PLLP MRPL35 LGMN MYL12B TP53I13 NIT2 NUDCD2 LAYN LDHA MYO6 NFU1 PRICKLE3 PCED1B NEO1 NELL2 MTHFD1 PAIP2 PLEKHG2 LRRC1 NSDHL RCHY1 MCRIP2 NUMA1 PDAP1 MAFG PIP4P1 NFKBIA PPP1R11 MCEMP1 TOP3A MCM10 NUP205 MMAA NFYC NCR1 NMB MAP3K7CL MORN1 METTL27 PAIP1 NRGN HYI PLGRKT MCRIP1 PROCR LAT2 IFNG OAZ2 RCAN2 NFIA MLYCD ECM2 IL12RB2 MAP3K8 NOP56 NECTIN3 KPNA4 MAIP1 MOSMO TSPAN31 MR1 PRSS23 SLC71A2 RNF216 ITGB1 MCM6 LRP11 MLX NOG RPS9 MTIF2 LRR1 TCEAL8 NR4A1 RAB2A NEDD4L PHYH KIF2A KLF16 MRPS17 RAB15 LUC7L PHKA2 MED21 PARP14 LPXN MTSS1 GRAP2 PCCB MADD MFF HSPA14 POLR2D KCTD10 JUND PAPSS2 NEFH SPATA2L MANBAL PANK4 LATS2 MED8 NME2 PAFAH2 IER3 POLR2C SUSD3 MAGOHB KCMF1 ETS1 PIGT MINDY2 PECR MTCH2 PDE4B MSRB1 LAMTOR1 NMT2 EFR3A NCK2 MUC1 MTREX P2RX5 IMPDH2 SLC7A6OS KLF10 NUP62 PGRMC2 MED12 SPRTN MX2 RPS6KL1 NT5DC1 NDRG3 MTAP RARG PDIA5 PAN3 MX1 METAP1 NHEJ1 PCMT1 MBNL3 MDN1 KDM6A OSM LAPTM4B HIKESHI NPRL2 PLCXD2 MSN MOSPD3 LAMP2 REEP5 MAGEE1 PDLIM7 MFSD8 MCM3AP PLK2 SHARPIN NAA10 RMND1 IPPK MAP1LC3B MTFR2 MCRS1 MYLIP MIER1 MTCH1 PGK1 SULT1A2 XPNPEP2 MBD4 MARS2 MATN2 SLC61A1 METTL9 MAP3K20 MYO19 MID2 PEX13 PRKD3 OAS2 MCMBP LAIR1 NOD1 PNPLA6 MICAL2 MTFP1 PINK1 LDLRAD4 MMACHC LRP8 NDUFV2 PALLD NT5C IRF3 IL7R PGM2L1 KIF11 KIF23 MAX LIG1 MYH11 MPZL2 MSMO1 PDCD6IP COXFA4 PRRC2B PCYT1A ITGA4 PECAM1 PSMD4 PEX26 MRGBP MSH6 SLC67A2 NAB2 OTUD4 IVNS1ABP PIGN MCUR1 IRF1 PDCD4 LY9 LCP1 SH3RF3 LAGE3 LYRM1 ITGB2 OCRL NDE1 MAST2 XAB2 KCNK5 OAS1 NEK2 LYST OSBPL5 MCC NID2 MPHOSPH9 RAB5B MRPS11 LTBP3 SOCS3 MYC NMI RGS16 NIPSNAP3B KCTD7 JCHAIN NEB RPL9 MRPL28 MADCAM1 NAA25 TUB MRPL19 ZNF202 MTMR12 TRIM38 NVL LRRC40 MFSD2A NSMCE3 NDFIP1 MGME1 KTN1 MRPL11 DPY19L4 MGAT1 FSIP1 MAP4 PHF1 TTF1 LNPEP MYO7A MSC LGALS1 MIIP NRM SERPINE2 MED28 MBOAT1 LPCAT1 PDE8A PHKG2 MACROD1 LYN MAP9 NEU1 NR3C1 PHKB MBTD1 PRMT9 MXI1 PIP4K2B LPIN2 LAMTOR5 PNRC1 PRRC2A MGST2 PCSK7 MYO5A STK25 MCM2 MAGEF1 NDST2 MTF1 MVD PARG MIS18BP1 MITD1 NDUFS6 MEF2D IL1RN MARCKS MAPK12 IQGAP1 NSUN2 KLRD1 LTB4R RENBP PSEN2 IL17RB MAP4K4 GOLGA7 NOM1 POLA2 OSBPL9 KRAS PLBD1 MRPL44 MLKL MAP3K14 MKNK1 NEFM MCOLN1 MRPL52 LBH LRRN3 POLR1D MTOR IDI1 NHLRC2 MAT2A NUDT12 PIGO KCTD5 LBR NCAPG2 MFSD12 KIF16B NHP2 LGALS3 NDRG2 ORMDL3 PMM1 KLF3 KDM4A MYO9A NFE2L2 LYPLAL1 NAA20 PARP1 LONP2 SMPDL3A LY6E PAXX MRPL37 PIK3C2A THAP1 OTULIN MRPL12 RYK PIEZO1 NCKAP1 MAF MTMR1 METTL22 MAN1A1 MYB RAD54B NECTIN2 MAPKAPK3 MCEE PDIA3 MLLT6 PEX11B PFN2 PIN4 MTM1 MKKS NDUFB10 NTPCR ZNF341 LAMTOR4 MRPS28 PPFIBP2 MAP3K3 PI4KA PDCD1 PIAS2 NMT1 KLHL17 MAP3K5 KDM2A NAT1 NDUFA12 METTL5 ME2 MALT1 MMAB MAST4 KMO MME RPS6KA2 MSL2 MLLT11 NDUFA13 NUMB POMGNT1 ITPR1 NCF4 MCOLN2 MTERF1 MRPL9 MED13L LEMD3 PLD3 MT2A PLCG1 PGBD1 POLD4 MTHFD2 PIPOX SPTBN4 METTL8 PLPPR2 PNMA8A NET1 MFSD1 ITGAX MCM7 KDM5A MCTP2 KMT2D SENP7 METRNL NCBP1 NCOA2 MED25 MRPL21 MRPS27 MRPL40 OSBPL7 GPR137 ZNF440 NEMF MAP7 P4HB KCNN4 NAT9 MAP2K2 MIF4GD PIGP INTS2 MYO3B MAGT1 PDE3B PPIE TSTD2 PSPH NAGPA PCOLCE MTERF2 MSRB2 RABGGTA LAG3 PANX1 IFIT1 PLSCR1 MAFB NUAK2 PRDM4 RBM33 NDUFB1 PHF20L1 MARCKSL1 ODC1 MAN2B1 PSKH1 RPL29 MON1B SLC25A45 MAPK14 MTO1 ORAI2 LRIF1 NAB1 PMAIP1 LDHB MYH3 NAT10 LYRM4 MAN2B2 OSBPL11 MRPL17 MVK MCFD2 LARP4B YTHDC2 TAMM41 MANEA TNFAIP6 MYO1E SMAD9 LIMD1 NCAPH SMAD7 LSM14A MPRIP SIRT2 MFHAS1
Column: BLOODA_ADV-2025-015894-mmc3.xlsx-Gene_Sets-Unnamed_88

Genes (719): PGP NEU1 PPFIBP1 KCNA3 LEPROT MTIF2 MCL1 NUDT1 NRCAM MRPL13 MEST RBM43 METAP2 PRRT3 NIPA1 PPIE NAP1L5 NDUFB10 P2RX4 IL1R1 MXD3 RPGRIP1 NSMCE3 OSMR PF4 RPL18 LZTFL1 IFNG METAP1 NUSAP1 MEOX1 PRTFDC1 MRS2 PASK NKRF MNDA NIPSNAP2 TSC22D4 NAAA NFKBID NUDT6 OPTN TCF20 NPLOC4 NDRG3 MFGE8 MYB PFAS MEF2A MX2 SLC35C1 OXNAD1 MRPL1 RAD51AP1 TTC4 MYCBP LIN9 LAMTOR5 OST4 KDM7A NRBF2 MGAT5 MT1E PLOD1 MRPS34 WARS2 OXA1L MDH1 LCP2 MTCP1 NOC4L NAGA NDEL1 RGS12 GOLPH3 MYO10 MLLT10 OSTF1 MINK1 PARP6 PIM1 PRR5L NAP1L1 IL2RB MAST2 POLR1B PCM1 KCNN4 KDM2B MRC1 OSBPL11 MKKS OSER1 MPP1 PCGF1 MGRN1 NXT1 PLCL2 HSPA2 LIN37 NOSIP NDRG2 PCED1A MIB2 ZSCAN2 POMP MICU3 MFAP3 MYH10 MMD LIPC USF2 HOPX IRF9 PPFIBP2 NCAPD3 NFKB1 PIK3R6 NCOA3 IRF4 MX1 MKRN1 PINK1 NQO1 SLC61A1 MFAP1 ORMDL2 MARK2 NME1 MORN2 MT2A KRIT1 MAN1A1 MRPS11 MAP3K3 PLS1 METTL2B OLA1 RPL23A RNF10 KCTD12 MOSMO MAFB MED21 KIF22 MCM9 NRIP1 PDE4B MAF MAK16 ST3GAL5 MLEC IGF2BP3 SETBP1 MAP1A PAPSS1 NBEA ZNF443 PGGT1B MGAT2 OCEL1 MBP PIP4P2 MCOLN2 PSMD7 MDM2 NAT9 NT5DC2 MSMO1 FHL1 ZBTB49 OVGP1 MAP2K3 MAP3K13 POLE3 MITD1 PLXND1 INTS11 LYST MORC3 RNF122 PARVG IPO5 MYBL1 NAA10 MRPS6 TSHZ3 NFAT5 PLOD3 TTPAL SPON2 RAB28 NAA25 SAXO6 LRRC45 MRPL18 LRP12 MGLL LCP1 MRPS15 MLYCD RASAL1 PEBP1 LAPTM4B VIPAS39 NCSTN RGL1 MBNL3 LCLAT1 MIB1 MFN1 LSM12 PPP1R13B PAK4 INCENP MMP25 NSUN6 RASGEF1B SAMD9L PARD6A PAPOLG PYGM NSUN2 RALGDS MORF4L2 LPCAT2 TEX14 RANBP6 SLC23A1 NANS MED7 PHIP NCK2 NINJ1 LONRF3 MPST RPL22L1 NELL2 LPP MEA1 MSN MAST3 NECAP2 KDM3B PITPNM1 NDUFB5 MDH2 MYD88 KPNB1 SNAI1 MS4A7 PYROXD2 PCNX1 JRKL MBOAT7 PANX1 PAIP2 MAP3K9 KIF3A MSL3 HK2 SLC16A3 MMGT1 SYMPK MAK NEXN PHC2 NAF1 PRUNE2 MTFR1 PFKL LAT LGALS8 PCSK7 NR4A1 PCLAF ITPR2 PLK2 MAPK7 SLC67A2 MRPS35 NAP1L2 MGST1 NAA50 LATS2 PDCD2 S100A11 POPDC2 MBTPS2 PROCR MAN2B2 MOCS3 MECR MTERF1 LHPP KLF7 MTMR1 ZNF554 SLC75A1 MCM4 MRPL17 MED28 NFIA PPP2R5E NATD1 MTR POMZP3 LRRC59 LIMD1 OXR1 MAU2 LMNB1 NDUFA1 KLF9 RHOB PIK3IP1 OXCT1 RAD52 NR2C2AP RAD50 METTL4 RPUSD1 KIF4A RTKN2 MTSS1 MAD2L1BP MTUS1 NAB2 MED12 SERAC1 MAN1A2 MRPL10 FBXO46 ITGB7 MCAT MB21D2 NF2 NOL10 PSMD9 LDLRAP1 LXN MIF4GD PDIK1L NUB1 NCBP1 JMJD1C MSH3 PCK2 MTA1 RETSAT MARCKS MTDH PA2G4 LPXN NCF4 NDRG1 LGALS3 MFSD1 STXBP4 MTF2 OXER1 NUDT13 DNAJC28 MRPS17 STAT1 NFKBIL1 LRRN3 SSBP4 ORMDL3 NBR1 TOR1AIP1 MALT1 STAR NOD1 PARP3 PHF10 MIA3 MADD ZBTB5 PHF20 SLC12A7 MEF2C STK36 MYORG ITGAL MED20 MRE11 PHTF2 PARN RAP1GAP2 MRPL9 PERP MRPL44 MDFIC MPEG1 PNPLA7 NAIF1 MIF LAIR1 MCUR1 NDUFAF8 PIGX TPI1 MMACHC PABPC4 POGLUT1 LARP4 HACL1 PACS2 POLD2 MRPS31 NUP54 ST7 PRCC KPNA2 TEX12 PEX7 LSM2 NEB PLAC8 IMPA1 IDS MED13L MRPL47 PELI1 PML MLH1 PLLP MVK MTMR9 LY86 OSBPL3 OPN3 MUC1 PKD1 IQGAP2 PDGFB MRPS28 NOL6 FAM111B PDLIM2 MTM1 DST NAE1 MSL1 MT1X MTHFD2L NUP214 NDFIP2 NBEAL2 NCKAP5L TRANK1 NIPSNAP3B PHRF1 MRPS14 MRPL4 UPF3B N4BP2L1 TP53I13 MXRA7 PARP4 RPP38 NDUFAF3 PITPNA SGK1 PLK4 PARP11 MYO9A KLF2 PIGA MAGOHB LACC1 MCUB PDCD7 NSMF SIPA1 NAB1 PFN2 TMEM79 LMCD1 ORC4 MGAT4A SLC71A1 NFKBIA KCNK5 ORMDL1 SLC68A1 MAP2K4 LIMA1 KIAA0930 MINDY2 PKIB KIF20A LDHA MRPS2 NUP58 PKMYT1 METTL9 MVB12A NASP MXD1 PTMS ZNF462 POLD4 PARP8 SARNP MAPK11 MSRB2 NEK4 NFE2L2 MCM2 LEF1 NID2 NFKBIE MRPS18B KRT2 PDE7A NBN RALA MRPL35 MAP1LC3A TTYH3 MNAT1 MID1IP1 LMNB2 SGO1 NDC1 NMRK1 UBL3 RPLP2 MCM5 MYNN KIF11 MDC1 MIDN KTN1 KDELR2 MRPL42 LYSMD2 NUP62 STRBP POU2F1 METTL14 IL27RA MXI1 MYC LGALS1 LENG8 NCKIPSD ROBO1 ITCH MCTP2 LAYN MRPL24 NPC1 KLHL5 MARCKSL1 NAPRT RAPGEFL1 UBXN1 NDUFS3 MAP4 NT5C3B NIT2 MINDY3 OTUD7B SUSD4 MAGI3 METTL17 PI4KA RIBC1 MAN2A1 METRNL MCEE NAPG NR1H2 MTOR MRPS26 SLFNL1 MAGED2 FST POLD1 MRPL32 MRPL14 LRWD1 MND1 PAK1 IL10 UGCG KLHL24 RBBP8 NMNAT3 MPHOSPH10 MLKL MCOLN1 MEMO1 LIAS MGA PPP1R13L NEDD4 PKNOX1 NSD3 OXSR1 MCRIP2 RPL27 P3H3 MRPS18A MPPE1 PEX12 SEC23B LY9 NOL7 MYH3 UTP20 NAA30 NCEH1 SPOCK2 VCPIP1 MRPL45 PC KANK1 PLEK PGS1 PDK4 MTMR11 POU2F2 RTL6 MAN2B1 NBAS LRRC1 RGS13 NIPAL3 LTA4H MCM3 MGST3 PHF12 PDZD8 LITAF MS4A6A NSMCE1 PPP6C PTGFRN TIMM17A PITRM1 PADI2 USP49 MGST2 MRPL34 MOB1A MBD6 PLAC9 EEF1D MAD2L1 NLK PARP16 MAP3K5 MAPRE2 NPC2 LTK PIM3 KLRG1 MAP3K20 NF1 MKRN3 MED30 EIF3J MED19 NFATC1 LRRC8A LPAR6 MAPKAPK3 MYO19 PLXDC2 KIF2C NCOA2 PEX16 MOAP1 MARK3 NCF2 MYOF PCGF5 GPR3 MYO1G MFHAS1 NCR3 MIGA1 INTS6 LYAR MAP4K3 N4BP2L2 LETMD1 SSH3 KIAA0040 NFKBIZ KLRK1 LSS PRUNE1 KLF4 RPS12 PRX LAMA2 NRIP3 OSM MGAT1 MAGED1 LIPA MRPL15 PID1 XPOT RGS14 NFKBIB MRPL12 PLEKHA3 RPL39L IL18RAP PROK2 NOP16 PDZK1 NFIC
Column: BLOODA_ADV-2025-015894-mmc3.xlsx-Gene_Sets-Unnamed_89

Genes (719): LGALS1 MEF2D LAYN NDUFB9 MGST3 RPL31 PARK7 MTX2 METTL1 OSTF1 PHACTR2 PAM16 SH3BGR NSDHL MAP1LC3B PITPNM1 PRX ISG20 MRPL44 MEA1 MRPL16 NGDN MRPS28 NGRN LONP2 ID2 STK25 NANP PRKAR1B SASH1 MRM3 MYH9 MRE11 MARVELD2 KRIT1 RCBTB2 RMND5A OTUD4 NKX2-5 GPR183 MSS51 PHF13 MANBAL RFTN1 MX1 MEF2C NDUFV1 MFSD11 NFYA PCBP3 LFNG MRPS24 MTERF3 PRDX2 METTL8 PBXIP1 WDR64 OSBPL10 MXD4 MOB1B MAN1B1 MVK NUBP1 MIB1 NECAP1 TP53INP2 LYL1 NCOA3 ITSN1 MYC PAX8 NT5DC2 MMD RASA3 FRAT2 FBRSL1 PLCD1 MFSD6 PCNX1 PLCL1 LTB NIPAL1 PEX26 NFE2L2 EFCAB10 METTL2B MBP PMEPA1 OS9 MYBBP1A IFIT1 PNMA5 OASL ITGB1 MBNL3 MST1 NR2F6 IL10RB MFSD2A MAP3K14 KLHL18 MPHOSPH10 MAPK12 LXN NUP188 MXI1 PTPN14 KDM5A LAG3 PHLDA3 MANF SLC18A2 L2HGDH PCIF1 MYB RNF167 NCOA2 PPP1R37 XRN2 PKM LMBRD1 NOP9 MATK PCGF3 KCTD12 MAP3K9 MAP3K11 JKAMP LRP12 MCCC2 LCP2 MRPL39 PALLD LRIF1 OGFRL1 MRPL41 PRDM8 MRPL37 KGD4 PITHD1 NFATC1 PHF1 PLAGL2 MEST NFKBIZ SERPINB6 PCBP1 MARCKSL1 LYN PARS2 LY9 MOB3C RPL27A NKIRAS1 PSMG4 NAB1 PBK MLEC MEN1 MTA1 MTUS1 IWS1 MXRA8 USP11 MAP7 P3H1 RAD52 PDCD10 NEIL1 MRPL40 MAN2B1 LSM3 S100A8 PDCD6 PJA2 OAF MED11 WDR20 NAT10 PLEKHA1 KLHDC9 NAF1 PDIA5 HMGB2 MTBP THAP1 KRAS MBNL2 NOMO3 MLLT3 MED13L SLC17A9 STAB1 MT2A P3H3 NDUFAF1 NADK KTI12 PHF7 PGD PLBD1 MAIP1 FUS MSANTD2 MSANTD4 NAP1L1 MAT2A PUS1 RBP7 PAX6 METRNL LCK MND1 LAPTM5 PDK4 MRM1 MYRF MAP2K1 MFHAS1 NCLN PDK1 VTN JUND PSME1 ITGA4 RPGRIP1L NDE1 PDE7B NCOR1 MCM2 LRRC59 ZFAND3 KLF13 MRPS18C PADI2 MICB MRPL15 PRRC2B LYST PEX11G NEFH MAD2L2 MPHOSPH9 SLC35G1 MZT2B PPP4R3A NREP MAP4K5 SPPL2B MAGED1 MRPL21 MINDY2 NOCT PEPD MYCBP INPP5D MR1 MYO1E SAG SLC26A11 LINGO3 MCUR1 NDFIP1 MYORG NID1 PAQR4 KLHL24 TUBD1 MOAP1 LLGL1 RASA1 MOV10 NEK1 NEDD4 LMO2 LGMN NAPB MED19 MAPK8 RAPGEF2 LSP1 LYSMD3 PPIE ZNF580 RETSAT LDAH SRP72 MCM4 PI4K2A NID2 MRPL18 MRPL36 MIGA1 NCK2 PGM1 NEO1 PPIL1 MAF RPL26 MIF LGALS3 NDUFC1 MAN2A1 MRPL1 PRG4 MRPL42 PLXDC1 NRF1 MTCH2 PLCB2 NOP10 NDST1 NCAPD2 MEF2A PHF11 ZC3H11A PIGA VEGFB PGAP1 LIMD2 NEMF MYO1F MYH3 PINK1 TAOK3 NAAA NUDT2 PARP1 NOL9 MX2 MCL1 PPIA NDFIP2 LSM14A NOG NUFIP1 KIF5C PARP6 PPP1R14B MYLIP PEF1 NRGN PROCR KIF23 NELL2 PEA15 NFIL3 MYEF2 PLPP1 P2RX5 TOP3A WIPI2 RUFY1 MPND MTURN PDLIM5 RRAD MUL1 RAB23 NUBP2 MAGOHB MFN2 MPLKIP IVD MIF4GD MDFIC MMGT1 NINJ1 ITGAX RBSN MGLL RPL19 RING1 KDSR RNF149 MLXIP SYNGAP1 MBOAT7 PSAP MCM10 MAP2K4 PAWR NCOA5 PARP8 RPAIN PGAP3 IPO7 MID1IP1 NEK3 MCAT MBD1 NBEA POLDIP3 PKD2 SULT2B1 TINF2 KDM5B PRELID1 PATL2 FAM222A NR4A1 MRPL46 TOLLIP MRPL20 KLHDC1 LRP8 METTL4 MCMBP PID1 PSTPIP1 DNTTIP1 PTGDR MBD4 MRPS18A NDUFV3 OXSR1 NR1D2 NHSL2 TTLL12 NDUFS5 MRPS16 NEURL1 RETREG1 MALT1 NEB NEDD4L MTAP MSMO1 POLR2C LSS MICU2 NME2 PGAM1 PLAG1 LSM2 KLF3 MICALL1 N4BP2 MTF2 MAP3K5 LIG1 MARF1 KIF20A PDK3 VAMP1 MSL2 LMAN2L SIRPG MPHOSPH6 MOCS2 KLHL6 MELK SEMA6C SYNGR3 MSRA MCTS1 PHLDA2 MMP9 MED22 MYBL2 METTL9 PLCXD1 KLF9 MTX1 MYD88 METTL5 PPL RRP9 MYO1G PARP9 MTCH1 NABP1 MRPL27 MPZL3 NCAPH MAP3K3 NRIP1 LMNB1 PDCD1LG2 PIWIL2 MLH1 NAP1L4 MINPP1 RBM48 METAP1 POLR3K PDPR PIK3R5 MCEE NFE2L3 MRPS10 MAST3 MSH3 STAT1 MICAL2 NOP53 MTSS1 MRPS26 PCYT1A MPP1 STIM1 MCF2L STIL NSMAF PSMA3 MPC1 MYO6 MAP2K6 PEX11B KIF22 MACROD1 LPGAT1 PDE4D PIP4P2 EIF3K IL6R SAMD4A PPFIBP2 KLHL7 RBM28 MYO9B MOB3A TRPM2 MT1F KLHL15 NFATC3 MAP2K5 NKRF POLG2 RAD51D MEMO1 HACL2 METTL27 NEU1 GPR65 S1PR1 MRPS25 PPP4R2 MAP2K7 MED18 NKX3-1 KLHL32 MTRR ORMDL2 HSPA8 NAPA PIK3IP1 IPO5 PHF23 MSH2 MTHFS NAA35 JUNB PLAT MUS81 MED21 TAPT1 NEMP1 MPPE1 ZC3H12D RNF11 LCLAT1 PCTP PAM NLRP3 R3HDM4 NAXE PSMA7 PLD4 LRG1 MYADM NUMB OSBPL3 NAPSA RASSF7 IRF4 PSENEN PARP12 MDM4 TP53I13 RGS1 PER3 MED31 MKNK1 OSBPL1A NPC2 OAZ2 MAP4K2 NUP88 ZNF619 SEH1L PTGER2 IL12RB1 MIA3 LNPEP NDUFA7 NBN VLDLR KEAP1 RHOB PNPLA4 MDH1 NACA MAP4K4 MTREX LITAF PDE4B ST6GALNAC6 MRPS6 SH3RF3 MKLN1 KDELR2 ITM2B PAXX PARD6G NETO2 MPV17 TTC9C LAMP2 IL1RN OST4 NUDT18 P4HA1 OTUD7B PLOD3 LMBR1L MBTD1 MCOLN2 FKRP MCM5 RGS13 MRPS22 PIM3 MICAL1 NCOA7 LYSMD2 NCF1 PLSCR1 IGSF8 PATJ PPIF MON2 NR4A3 NDRG1 RASL11B UBE2E2 SUMO4 POLR1D OXNAD1 IL10RA LAT2 MGAT4A MTMR7 HDAC3 TPMT NOC3L MGME1 MYO9A NDUFAF4 PACS2 ITIH4 ZNF704 NR2C2AP NET1 PFKFB4 KLHL9 MKI67 MYO10 MCOLN3 NME3 RBM17 NT5C3A MIOS NLK LDHA PTCH1 MGRN1 KLRD1 LAMTOR1 MED6 INTS7 MLLT6 MAST4 NFKB2 MRPL11 TIMMDC1 MORN2 NUP93 PNPO PDCD2 RGL4 MRPL22 PDCD1 ZYX NCKAP1 SLC61A1 RTL5 MOB1A MRPS33 NCF2 PNN MAGEE1 NR4A2 LZIC RPS15A NAGPA NIFK P2RY10 NUMA1 PAN2 SLC27A2 PLA2G15 LIMS1 PPP6R2 LETM2 NUDT5 PPP1R3B NAA38 MAEA
Column: BLOODA_ADV-2025-015894-mmc3.xlsx-Gene_Sets-Unnamed_90

Genes (691): NMUR1 NELL2 PEX11A MEGF6 NIPA1 PRF1 JMJD6 MLEC NEIL3 MFSD1 PLXDC1 GRK2 NFAM1 MMS22L MICAL1 HSPD1 SCNM1 RAB33B PSME4 PINK1 REX1BD TP53INP2 MROH1 POLR1B MYO15B NCOA1 MTHFD1L PARS2 MMD NAT14 MIEN1 MAN1A1 PARP16 KRTCAP3 STRBP NDE1 STT3A NDUFA2 POGLUT1 MBD4 NAV1 NFIL3 MTFR1 IL15 NAA60 MAFG LPIN2 NCOR1 MTBP METTL13 NCF1 MAP2K5 WWC1 PIPOX NEK6 N4BP1 NSF MTUS1 NCOA6 NELFCD PTPMT1 LRRC39 MED20 PTPN13 MBTPS1 PCDH9 KMT5C MPV17L2 LARP4 PTGDS PDPK1 MRPS9 RUNX3 MGLL MBP PSMA4 MKKS OGFOD3 PGM2 MAP3K14 NCAPG2 PLD1 NDST1 MTHFD1 IMMT PCNT SNX9 MOB4 SGSH MYO1F LYN LRIF1 MOB1A MCM7 PLEKHB1 MNT ITFG1 MORF4L1 PDE7A ITM2A MGMT PCDH12 MKNK2 PDE4DIP PDRG1 MRPL10 SPAG9 PILRB IRF8 NRM MRPL23 PHF20L1 NCAPD3 LIMD2 RRAGA NEDD4L NDFIP1 PI4K2A KLHDC10 ITGAX PON2 MBLAC1 FLYWCH2 PGPEP1 MGST3 MKNK1 PSMD9 MYO5A SYCP2 P4HTM FBXL14 MTMR1 RNF115 NOP58 NUP62 PPM1B PARP8 NCKAP1L LYPLA2 IL18BP MED28 MS4A6A KIF23 NAA15 MYO19 PRR13 NUP54 LSM4 NEO1 NRROS FXYD5 PAFAH1B3 SLC67A2 MBIP MAEA NUP107 MME MSANTD4 MRPS31 NLRC3 WDR6 MCOLN1 MIS12 PRKCA TTYH3 NDUFA5 MED12 MTF1 MYC THBD SHISA5 MRPS6 PLPP1 PFKM MRPL42 LAP3 PLAT KLRG1 NR4A1 SMDT1 STRN PWP2 PTPRK P2RX7 RBSN METAP1D PTPN11 PGGT1B IDE KEAP1 LCK RTTN PRKRIP1 MRPL1 KHDC1 SULT2B1 PA2G4 NEMP1 PLEKHA3 NLRP1 MANF MPHOSPH6 TADA3 KCNN4 MDH2 MRPL35 MAD2L1 GSTM4 LAMP1 LRRC32 LGALS3BP ZDHHC17 PHLDA3 LETMD1 MASP2 MRPS33 PACRGL NEDD8 ZEB2 MRPS16 RBM4 KIF2A PAICS POLR3H PLEKHH1 NCAPH2 LMO7 LRPPRC MGAT1 NME2 NEK8 NPIPB3 PDE1B SRRD MT1F MCMBP PRKD2 NAB1 MAML2 OARD1 MAK16 MIOS NDUFS3 MLF2 PHGDH LRRC57 MSN SCN8A NIPBL PAX8 M6PR PKD1 KGD4 NSA2 NFYB NOLC1 MSRB2 MANEA LMNB1 PPP1R3D NABP1 LGALSL MYO7A TPI1 MCTP2 TLR4 LTA NIPAL3 MRPS10 NFRKB MXD1 PDGFB IQGAP2 IFT80 NDUFS1 MOK NTRK2 MFAP3 LAPTM5 SPTAN1 PCCA PRMT2 PHYH NARS2 TWSG1 NUP214 MCEE RFX5 KNL1 MYOF PDCL ITGB3BP MSMO1 KLF10 NXT1 PLIN2 PAWR PHF11 PPIL4 LY86 MNDA PLAUR PABPC4 PDE6C PCK2 MRPS14 PJA1 PLCL2 REG4 NANS VSTM1 PIP4K2C NUBP1 PPP2R5C NOL6 NDUFB3 NMNAT3 PTPRO LRPAP1 PLPP6 EIF2AK3 MIGA2 KIF3C SGSM3 RGS16 MACF1 MLLT6 MRPL15 MLH1 LIN7C NFX1 NDRG3 MAP2K7 NR4A2 PILRA MPZL3 RPL22 NT5E MKI67 MRPL40 PGF MAPK1 PIM1 MMP24 LANCL2 SAR1A MPP7 RHOU PIP4P2 LSS SURF1 MCM5 MCM6 NAA16 YPEL2 PFDN6 MT2A PLS3 ITPA MRPS24 PTK6 WWOX NSMCE2 PLRG1 NCR3 FUS LEAP2 RAP1GAP2 MRPL48 PDCD6 PCYT1A IRF4 NFE2 MARCKSL1 PKD2 PFDN4 NAE1 PEX1 NLRP2 MRPL11 SLC43A2 NMRK1 LMNB2 OPA1 POLL OSBPL9 MEX3B MRPS12 MAP4K5 MAP3K3 OCIAD1 PHLPP2 MRPL12 PLD4 RASSF4 MYDGF PSMD5 PECR MED21 SUSD1 SUB1 NBEA RASSF2 MCM2 MSH2 PBXIP1 KIF15 MBD1 MED7 PDE9A SCML2 MAN1C1 ZNF713 MTM1 MRPL27 PPARGC1B NFKBIZ MLLT3 LXN NSMF NELFA MELK USP54 MED11 SCAMP3 RND1 NUMBL MCOLN2 PHKA2 PPP6R3 PHAX MRPL50 PCGF6 MTOR PAOX MTMR9 NAT9 NFE2L2 NUCB1 SAXO6 OAS1 MTURN OSBPL3 MIPEP SAYSD1 RDH13 RASGRP2 MT1X PRELID2 PSMC1 MRPS28 LYSMD3 MCL1 MXI1 MESD PCLAF NECAP1 NXPE3 NPTX1 MOCS2 MAP4K2 PTGER4 LEMD2 PAG1 PTBP1 STAM2 ZNF839 PAPOLG PDSS2 LGALS1 PIP4P1 NCOA2 PGAP1 NARF NAA38 NCF4 MEF2D ITPK1 MEAF6 MTHFR MYO15A MX2 MRPL54 KNTC1 ZBTB7B NUDT19 DOCK2 TBC1D17 MFN1 PSD PPME1 LPAR6 PGM2L1 NAIP PDGFRB KDM3B NLRC4 MRPS26 PSD4 OPTN SLC39A6 NFKBIB MRPL46 MRPL52 SKA3 NLRP3 RPN1 NDUFA9 PDPR MICAL3 NR2C2AP UBXN2B LPGAT1 KDM2B PRDM1 NEU4 MFHAS1 WDR25 LAIR1 KLC1 MCM8 MTPAP PAPSS2 MSTO1 NR4A3 ZNF785 MTDH NAB2 LZTFL1 NAT10 MLLT1 SBF2 PEA15 PHC2 MAP4K3 RDH10 MAPKAP1 PEX6 MIF4GD PCGF5 MICALL2 RPS17 HEXA NTRK1 PEX7 PIK3R1 OASL MINPP1 NINL PMF1 KIFC1 IL18R1 PCNX2 RPL36A NUP50 MRPL20 NDUFAF4 ME2 REV1 PRKG2 LUC7L SMCR8 MRPS2 EIF5A2 MAPK11 PRKCH MRPS30 ORC5 NUDT12 PLEK MRPS18A RPS3A MYH9 MCEMP1 POMGNT1 SEC11C N4BP2 NEK7 MIIP ZFP36 PITPNC1 NUP160 LSP1 MEOX1 LMAN1 NXF1 OSTC MGAT4A MINDY3 ITGB1 QPRT LUC7L3 MZF1 METTL18 MAPK14 KLF7 NRP2 LRCH4 PRDX1 MIS18BP1 TUBGCP3 NAMPT PDCD1 METTL25 MAPRE2 ZBP1 MBD2 LYST TRAPPC9 NGRN PPP1R15A REPIN1 LPP KLRD1 LIMD1 MFAP1 NDUFA10 POLR2D TPR PHF1 MICA WWC3 RRAGC PCIF1 PAQR4 MDFIC MAGEF1 NFIC TBCEL RPL35 PIK3R6 PLEKHA4 PLSCR1 MAP3K5 NAA40 RFK PEX16 MAFF PDE8A MYOM2 SNX21 ODC1 LANCL1 NACC2 MPEG1 INPP4B MAP7D1 MRPS18B NDUFAF7 RANGRF PLEKHF2 MYO1C METTL1 SLC71A1 PLCD3 PMS2 SAT2 MED30 LGALS3 KIAA2013 LILRB4 SAMHD1 NEK2 NOTCH4 POLR1A PCOLCE MYL6B PLEC NCF2 NR1D2 RFWD3 MUL1 WNT11 SLC60A1 NSMCE3 MTMR3 MED15 GPR25 TMEM168 MTG2 NET1 NFKBIA NAAA PPT1 OGG1 SZT2 LIG4 OSGEP NAA35 MRPL28 NEDD9
Column: BLOODA_ADV-2025-015894-mmc3.xlsx-Gene_Sets-Unnamed_91

Genes (696): NEU1 NDUFB7 MBOAT1 FBXL16 ELAC1 PIAS2 NOG LPAR6 MAP2K3 PRPF19 SLC16A4 PCID2 PDE4B PLEKHA7 NLE1 MED19 ORC6 RABGAP1 PBDC1 MTHFD1L LY6E SKIL NAXE TPI1 PHGDH NGLY1 NDRG2 MZT2B MICAL2 MCM7 LPCAT4 MSH2 SAXO6 NECAP1 MTM1 PCMTD1 MILR1 PRPF4 P2RY14 ZAP70 PECR PITPNA NAAA SWAP70 MCOLN2 NLRC5 PLOD1 NAP1L2 ITGAX MINK1 METTL8 IL15RA SAMD8 POLR3D MED21 NUDCD1 PPA2 KIF20A NFKBIZ LAPTM4B KMT5C PDCD1LG2 TAP1 PDE6D MAPK6 NEFH MDH2 ODC1 NR1D2 NCOA2 HSPE1 MID1IP1 LSM14A LPCAT1 POLR2C PLCG1 NIPAL1 PILRA KRTCAP3 MAP1LC3B PROCR LIN54 MMGT1 NID1 MDM2 MSC PKN2 OTUD1 OXNAD1 KIF1B NAE1 JARID2 PALLD NACC2 MCPH1 TAF13 PDK1 MS4A1 MYLIP MFN1 MCCC1 MRPS28 NCOA7 MLH1 PDE4DIP OAS1 NCOA4 NUDT9 MLEC LEMD3 SEMA4B SUSD1 MIOS KIF18A LY86 LAMTOR3 PNMA3 RNASEH2C LPXN MMACHC PGBD1 PLAUR OSBPL7 ZBTB14 PCMT1 POLL MICAL1 NGDN MRPL57 MAN2C1 POP5 RDH10 NSF RFLNB RFC3 NSUN5 MYO5A NANS MGST1 PTGDR PHYHD1 RNF130 MRPS22 SLC44A4 MAGED1 IFNG PPIE NOMO3 PPIP5K1 MCM3AP MLLT3 MRPL11 PER1 RAP1A NAA40 NCOA6 NUP54 PABPC3 MBD1 LMNB1 PDRG1 SELENOO MAST2 S100A11 OBSCN MTUS1 NNT NCSTN NFIL3 MREG PACS2 PTGS2 RTN4RL1 SCNN1A MRE11 RPL23 RAB11FIP5 MRPL41 MDP1 NFATC2IP MOB3A MRPS24 MINDY1 NUCB1 PBX4 NKTR NOL6 MAP1LC3A MSL3 KPNA2 NDST2 MORF4L2 IDH3G PCSK1N MTFR1L NR4A3 PHLDA1 MRM1 PTPN18 STARD3 TBC1D1 LDB1 MTRF1L MRPL35 MRPL47 NT5E RAB11FIP1 PLEKHA1 NDFIP2 PRKCH PABPC1 MTERF4 MLLT10 OXR1 NUP50 LSM4 MED6 ITGA1 SAP30 YBEY PKM NIT2 PIK3IP1 MVD PFDN1 MZT2A PLA2G12A MYD88 RASA3 TMEM183A PLK2 ITGB1 MRPL12 KLF4 MED16 MAN2A2 MCCC2 M6PR PAWR KLF13 COXFA4 MOB3C KIF2A MIS12 MYO1E TBX21 KLRC1 NCOR1 NDUFS4 ISCA1 MDH1 OSER1 PAM16 KRT18 SMAD1 PCK2 PSMG3 MTMR9 NAA60 MAX PLXDC2 NAPSA METTL23 NUDT6 NUDT17 NEIL1 METRNL PGP KIF2C PSTPIP1 NINL INTS11 WDR82 MXRA8 PIGQ MITD1 NAGA PRDX5 METTL2B PDP1 ZNF394 KCNAB2 LEPR MYO1F MOAP1 NEIL3 PATJ MYH9 SNED1 MRPS10 ORAI1 LSM3 MOCS2 PTAFR PTPN12 PHF14 PAIP1 YIF1B NGRN RCN3 TBL1X MYL6 MUL1 NUP210 TCEA2 MCM6 KLRK1 MLYCD SAMD9L KBTBD4 RPL14 NOC4L OASL SLC25A3 IZUMO4 NDUFA7 MST1 ZNF765 CDC50B TRABD IL18RAP MKI67 NDUFA5 TXNL4B RIPK4 IRF8 MECR SERPINB9 MRPL1 PLCL1 NAB2 LY9 MTHFD1 NEO1 PTGER2 MRPL32 MRPL9 MPDU1 OGT MAP3K3 ORC2 SURF4 MED29 MTMR10 PRAF2 PCIF1 MTMR4 MYNN LIMD1 SDCBP SIM2 KCNN4 ZFP30 NMT2 MSH6 KMT2A SLC52A2 RNF25 LCMT2 MPND MCM4 ORC4 LMO2 MAML1 NOL4L MED13L PC PSMC6 MYCBP2 MEMO1 NAMPT RUVBL2 OAZ1 PARD6A PDGFB NPAS2 GUF1 EIF3K PLAC8 LSR MOB2 MX1 LXN NME3 TMCO6 LRIG1 MVB12A PFDN6 LILRA1 LAT2 OPN1SW STYX MRPS34 NQO1 PRRC1 MRPL54 PPP1CB INTS13 MAIP1 MXI1 NOA1 KIF4A MFHAS1 NUP62 POLR2J2 MIS18BP1 VSIG10 RHOBTB3 PCGF1 P2RX5 RPL5 NT5DC3 PHRF1 PHLDB1 MAP2K6 NDUFAB1 MKLN1 PHLDB2 SNX30 LMAN2 NSMF NOSIP PPT2 MSRA NSMCE3 LTB NCALD GCAT NDUFB6 MRPL55 PHC1 MAP3K21 IL2RG PYGO2 DUS1L PLEKHO2 NDRG3 SCARB1 PIGP MTA3 PPCS MBD5 PRUNE2 GSR RPL7 RGS1 PCGF5 PLEKHO1 MRPL15 OVGP1 NELFA MBNL1 RBM23 RIC8B SRD5A3 MIB1 NFKBIE LEMD2 NOTCH2 PPM1K NAGPA MAD2L1 PHF1 MADD MIS18A KIFC1 PIP4P2 RPS25 RHOQ PDLIM1 NUCKS1 MPLKIP NOP58 MYOM2 LITAF MAPRE1 PHIP PNISR NAT9 PPP5C PIPOX ODR4 NCKAP1 LARP4B PPP3CC NAA30 NDC1 NUDT7 KHSRP TBCK P2RY10 NDUFB2 MPHOSPH9 MAP3K1 MORC3 MTFP1 MKNK2 PHTF1 KXD1 NIPAL3 MOGS LZTR1 LEF1 PHF21A MRPL33 MDM4 MT2A QSER1 PIGX MBD4 MAP4K1 MYO1G NECTIN2 SCAP ZBTB20 PITHD1 MYO10 METTL13 NUDCD2 MTHFD2 MUC1 MTMR14 MEF2D MAP3K5 NUDT19 RPA3 NFE2L2 PIM2 MTOR OIP5 MPHOSPH8 PML PEBP1 PHF7 OGFRL1 NDEL1 RAB12 OAS3 ZFX MRPL30 MED15 RRM2 NAP1L4 NCAPG MYRF RPL36A MAPK11 NCF2 NDE1 MAP3K4 NDUFAF1 NOL7 OAT NDST1 PLA2G7 ZSWIM1 PTPN13 PLP2 LRP10 MEGF9 OPTN NFKB2 MCM5 MFGE8 MPP1 PLIN3 PEX26 MAPKAPK2 STK3 NBEAL2 NSL1 SCN1B NHEJ1 MYBBP1A MLF2 LAIR1 NELFE MRPL58 N4BP2L2 MPPE1 NKG7 MYCBP NME7 LIMD2 MNAT1 NR4A2 PJA1 IDH1 MTCH2 SUDS3 PXYLP1 OTUD4 PREX1 TSNAXIP1 NDRG1 MAP4K2 MPRIP MT1E TUSC2 PPP4R2 PRDX6 PID1 THEMIS2 NEK6 FOS MTFR2 NCOA3 MGAT4A SPPL3 NET1 SCAPER PLEKHB2 NAA10 MAF MAPK1 NIFK MYH10 PEA15 RAD9A NIN PRSS23 NCF1 MTSS1 PRPS1 MAMDC4 LIME1 PFKM NSUN3 LRWD1 MRPL39 MECP2 PHOSPHO2 KCTD9 LGALS3 PGM3 SUB1 MYORG NDUFAF4 MICALL2 PSAP PFKFB3 PLXDC1 NR1H3 MYC MTPN NABP1 PAPSS1 NEURL4 NTPCR MSS51 WDR33 LRPAP1 MRPL17 LSM2 MROH1 PIP4K2B NEDD4L TPMT RIOK3 MIDN METRN MRPL42 MYBL1 MPC2 MTMR3 PTCH1 NDUFA6 MSMO1 TUG1 PCYOX1 MRPS30 ZBTB42 PLIN4 MBNL3 PDCL PDE6B PPM1B NADK KIF3A WWTR1 RICTOR PEMT MSI2 PTPRK MLX RABGAP1L NEK1 RUNX2 LRR1 NUP93 MRPL13 NPC2 NAP1L5 MAPK7 RRS1 UCP2
Column: BLOODA_ADV-2025-015894-mmc3.xlsx-Gene_Sets-Unnamed_92

Paper: PMC12305223 (part 14 of 27)
